Gene lists read by software from the paper's tables and supplementary files (Rummagene). Names were converted to human gene symbols, whatever the organism studied; row order is not kept.

Genes (9): CCR10, CCR4, CCR5, CD36, CTLA4, EZH2, ICOS, TNFRSF18, TNFRSF4
Column: fimmu-12-625783.nxml--Target
Caption: characterization of Treg phenotypes, which is not always possible. These approaches are summarized in **Table 2**  Approaches to deplete or disable intratumoral TregsOX40ICOSGITRCTLA-4CCR4CCR5CCR10EZH2HeliosCD36CD25

Paper: PMC7952426
